Paper: PMC3931268
Source: Rummagene, which extracts columns of genes from supplementary tables. Genes are given as human symbols even where the study used another organism, and not in the table's order.

Column: jcav05p0203.nxml--Gene
Caption: Thus, in LT97 cells, 3**1**  Differential expression of selected genes in untreated and butyrate treated LT97 and SW620 cells. Several gene targets are shown, with the fold-change in expression between cell lines in the absence or presence of 5 mM butyrate. These data include changes in expression of both less than, and greater than, the three-fold change level required for inclusion in the Venn diagram (Fig. 5). A, absent (below level of detection)CCND2CDH1CREBBPEP300KLF4MYCSP5TLE1VIM
Genes (8): CCND2 CDH1 EP300 KLF4 MYC SP5 TLE1 VIM
